Source: Rummagene, which extracts columns of genes from supplementary tables. Genes are given as human symbols even where the study used another organism, and not in the table's order.

Genes (7): C2, C3, C4A, C5, C6, C7, C9
Column: ZEPT_12_1880747.nxml--Hvor_sandt_er_følgende_for_dig
Caption: C1C2C3C4C5C6Indenfor den sidste måned har ovenstående problemer relateret til dine følelser, overbevisninger om dig selv og dine forhold til andre:C7C8C9

Paper: PMC8128127
